Paper: PMC6836357
Gene lists read by software from the paper's tables and supplementary files (Rummagene). Names were converted to human gene symbols, whatever the organism studied; row order is not kept.

Column: 12929_2019_581_MOESM6_ESM.docx-0-Table_S1_The_top_88_genetic_loci_identified_from_the_initial_GWAS_screen_of_Taiwanese_FSS_4
Caption: hormone deficiency were excluded from this study. The controls (n = 435, male = 42.**6**)  Additional file 6: Table S1. Top 88 genetic loci identified from the initial genome-wide association study (GWAS) screening of Taiwanese familial short stature (FSS). (DOCX 19 kb)
Genes (32): ADAMTS16, AGO4, ATP2B2, BACH2, BCL11B, CALCOCO2, CS, DIS3L2, DYSF, GMDS, IGSF21, IL7, KCNQ1, KLHL5, L3MBTL3, LDLRAD3, LRBA, MCC, MEF2C, MUC16, MYO16, NSMCE2, NUP98, PRRG4, RASSF8, RFC1, SEC23A, SESTD1, ST6GALNAC3, STXBP5L, TTLL11, UNC5C
